Source: Rummagene, which extracts columns of genes from supplementary tables. Genes are given as human symbols even where the study used another organism, and not in the table's order.

Genes (80): ACOT7 SMC3 CELF2 TSEN34 DGKB RECK RAB5B FGFR2 RFX2 PLCB1 SOCS7 PRODH2 PHYH PIM1 CLPB XDH MARK2 KIF1A VPS18 KLC1 HUWE1 GYS1 CUBN RNF31 COLQ CSNK2B BTG1 FGD1 ZFHX4 UBA1 IFT56 DR1 LCP1 PIF1 MET KIF19 ALPL REV3L BEST3 TSC2 SHC3 TXK TRPM2 ENC1 PCSK7 NRCAM PAX2 SARM1 SRSF7 AGRN PSIP1 KIF27 EXD1 DDX3X VAV1 BIRC6 GFPT2 SYNC MARK3 B9D1 HCFC1 PUM1 XPR1 SLC25A28 BTBD2 MAPK8IP3 ING4 KAT8 PIM3 CPAP BAZ1A PIN4 MGAT1 CHDH MTSS1 BAK1 MSH2 TRIO FADS2 RERE
Column: JEZ-338-405-s006.xlsx-Hoja3-Unnamed_2
Caption: reproduction processes when compared to control individuals (Figure 2a,b and Supporting Information: Tables S4, **S5**)  Supporting information  Click here for additional data file

Paper: PMC9790225
